Paper: PMC6547655
Gene lists read by software from the paper's tables and supplementary files (Rummagene). Names were converted to human gene symbols, whatever the organism studied; row order is not kept.

Column: 41467_2019_10335_MOESM3_ESM.xlsx-Sup_Table_2-Antibody
Caption: Source Data
Genes (9): CD27, CD28, CD4, CD8A, HLA-E, HLA-G, KLRC1, KLRC2, KLRK1
